Paper: PMC12490238 (part 2 of 2)
Gene lists read by software from the paper's tables and supplementary files (Rummagene). Names were converted to human gene symbols, whatever the organism studied; row order is not kept.

Column: mmc2.xlsx-diff_gene_OPC-Unnamed_0
Genes (1162): AAK1, AARS1, AASDHPPT, ABAT, ABCC5, ABI1, ABI2, ABLIM3, ACTB, ACTG1, ACTR2, ACTR3, ADAM10, ADAM23, ADD3, ADGRB3, ADGRL1, ADGRL3, ADORA2B, ADRA1A, AFAP1, AFAP1L2, AFF3, AGO3, AGPAT4, AGPS, AHCTF1, AHCYL1, AIG1, AKAP6, AKAP9, ALCAM, ALDOC, AMPH, ANAPC5, ANGEL1, ANK2, ANK3, ANKIB1, ANKRD11, ANKRD26, ANP32A, ANXA7, AOPEP, AP2A2, APH1B, APLP2, APMAP, APOD, APP, APPBP2, ARHGAP12, ARHGAP26, ARHGAP35, ARHGAP42, ARHGAP44, ARID5B, ARL1, ARL6IP5, ARNT, ASAP1, ASCC3, ASH1L, ASIC2, ASPH, ASXL2, ATAD2B, ATCAY, ATF4, ATF7, ATG3, ATOSA, ATP10D, ATP13A4, ATP1A1, ATP1A4, ATP1B1, ATP1B2, ATP1B3, ATP2A2, ATP2B1, ATP2B4, ATP2C1, ATP5F1A, ATP5F1C, ATP5F1E, ATP5ME, ATP5MJ, ATP6V1B2, ATP6V1E1, ATP6V1H, ATP8A1, ATP9A, ATRN, ATXN1, ATXN10, B3GAT1, B4GAT1, BAALC, BABAM2, BACE1, BAZ1B, BBX, BCAP29, BCL6, BCLAF1, BEND6, BEX1, BEX2, BMS1, BNIP3L, BPTF, BRD3, BRD8, BRD9, BRINP1, BRINP3, BRWD1, BTBD1, BTBD8, BTF3L4, C5orf15, C6, CA10, CA8, CAB39, CACNA1A, CACYBP, CADM1, CADM4, CADPS2, CALB1, CALCRL, CALM1, CALR, CAMK2D, CAMK4, CAMKK2, CAMSAP2, CAND1, CAPN2, CAPRIN1, CAPZA2, CAPZB, CASP6, CAST, CBFA2T2, CBLN1, CCDC125, CCDC30, CCDC50, CCDC88A, CCNG2, CCNH, CCNI, CCNY, CCT4, CCT6A, CCT7, CCT8, CD200, CD46, CD81, CD82, CDC16, CDC27, CDC42, CDH11, CDH18, CDH19, CDH2, CDH20, CDK13, CDK17, CDK2AP1, CDKN1B, CEBPZ, CELF1, CELF4, CENPC, CEP170, CFAP299, CFAP418, CFDP1, CFL1, CHD4, CHGB, CHL1, CHP1, CHST9, CIT, CKB, CLASP1, CLCN3, CLGN, CLIC4, CLIP2, CLK4, CLPTM1, CLTA, CLU, CNBP, CNOT10, CNOT2, CNOT7, CNR1, CNTNAP1, CNTNAP4, COL11A1, COL14A1, COL9A1, COMMD10, COPG2, COPS3, COPS6, COX20, COX4I1, COX5A, COX6C, COX7B, COX7C, COX8A, COXFA4, CPE, CPEB3, CPEB4, CPLANE1, CPSF7, CRACR2A, CRADD, CRB1, CREBBP, CS, CSDE1, CSE1L, CSGALNACT2, CSMD1, CSPG5, CSPP1, CSRNP3, CST3, CTBP2, CTNNA2, CTSB, CTSD, CTTNBP2, CUL1, CWC27, CWF19L2, CXXC5, CYC1, CYFIP2, CYP2J2, CYRIB, DAAM1, DAB2, DAG1, DBI, DCAF10, DCC, DDAH1, DDOST, DDX3Y, DDX50, DDX6, DENND4A, DEPDC5, DGCR2, DGKB, DGKG, DHRS7, DHX30, DHX36, DHX9, DIAPH2, DIP2B, DIP2C, DIPK1A, DIPK2A, DIRAS2, DISP1, DIXDC1, DKK3, DLC1, DLG2, DMTF1, DMXL2, DNAH9, DNAJA1, DNAJB4, DNAJB6, DNAJC1, DNAJC19, DNM1, DNM1L, DNMT1, DOCK10, DOCK3, DOP1B, DPYSL2, DRC8, DROSHA, DSCAM, DYNC2I1, DYNLL1, DYNLL2, DYRK1A, ECD, ECE2, EDEM3, EEA1, EEF1A1, EEF1B2, EEF2, EIF2AK2, EIF2AK3, EIF2AK4, EIF2S2, EIF4G2, EIF4H, EIF5, ELAPOR2, ELAVL3, ELMO1, ELMOD1, ELOA, ELP4, EMC10, ENO2, EPB41L3, EPB41L5, EPC1, EPC2, EPHA5, EPM2AIP1, ERC1, ERCC6L2, ERO1B, ERP44, ESRRG, ETFA, EVI5, EVI5L, EYA1, FAAH, FAIM2, FAM135A, FAM168B, FAM181B, FAM184B, FAN1, FANCM, FAU, FBN1, FBXO21, FBXO38, FBXO7, FCHSD2, FKBP4, FLOT1, FMN2, FNBP1L, FNDC5, FRY, FRYL, FSTL5, FUT9, FXR1, G3BP1, G3BP2, GABARAPL1, GABARAPL2, GABBR2, GABRA1, GABRA6, GABRB1, GABRB2, GABRB3, GABRD, GALNT10, GALNT3, GALNT7, GANAB, GAS7, GATAD1, GCN1, GDI1, GET1, GHITM, GKAP1, GLCCI1, GLE1, GLS, GLYR1, GMDS, GNAI2, GNAQ, GNAS, GNB1, GOLM1, GOLM2, GOT1, GPATCH8, GPC6, GPM6A, GPM6B, GPR158, GPR37L1, GPRC5B, GRB2, GRIA1, GRIA2, GRIA3, GRID2, GRM1, GRM4, H2AZ2, HACD3, HDAC9, HDLBP, HEATR5B, HECTD1, HECTD4, HELQ, HERC4, HEXB, HFM1, HGSNAT, HIBADH, HIBCH, HIF1A, HINT1, HIP1, HMG20A, HMGN3, HNRNPA2B1, HNRNPA3, HNRNPC, HNRNPD, HNRNPDL, HNRNPH1, HNRNPH3, HNRNPR, HNRNPUL2, HP1BP3, HSD17B12, HSP90AA1, HSP90AB1, HSP90B1, HSPA4, HSPA4L, HSPA5, HSPA8, HSPA9, HSPH1, HTD2, HUWE1, HYCC2, ICE2, ID2, IDS, IFT88, IGF1R, IL17RB, IL1RAPL1, IL6ST, INA, INPP4A, INTS10, INTS6, INTS8, IPO7, ISCU, ITFG1, ITGA9, ITGAV, ITM2B, ITM2C, JAZF1, JMJD6, JUN, KALRN, KANSL1L, KAT2A, KATNBL1, KCND2, KCNJ10, KCNJ3, KCNK1, KCNQ2, KCTD16, KDM4A, KDM6A, KHDRBS1, KHDRBS3, KIAA0232, KIAA1958, KIDINS220, KIF13A, KIF13B, KIF1B, KIF5B, KIF5C, KIFAP3, KLHL23, KLHL28, KLHL7, KMT2C, KMT2E, KPNB1, KRCC1, LAMA4, LANCL1, LAPTM4A, LDAH, LDLRAD4, LEPROT, LGR5, LHFPL3, LIMD1, LIN7A, LINGO1, LMBRD1, LRBA, LRP1, LRRC3B, LRRC4C, LRRC58, LRRC66, LRRC8D, LRRN1, LRRTM3, LSM14A, LUC7L2, LUZP2, MACF1, MACROH2A1, MAGED1, MAGEH1, MAGI2, MALSU1, MAML2, MAMLD1, MAP1A, MAP1B, MAP2, MAP3K13, MAP3K5, MAP7D2, MAPK10, MAPRE2, MARCHF7, MARCKS, MARCKSL1, MARF1, MATR3, MBD3, MBD5, MBOAT2, MBP, MBTD1, MCC, MDGA2, MDH1, ME2, MED13L, MED17, MED28, MEF2A, MEGF11, MEMO1, MGAT5, MGST3, MLF2, MLLT10, MLLT11, MMP16, MORF4L1, MORF4L2, MOSMO, MPC1, MPDZ, MPHOSPH8, MPZL1, MRPS6, MRPS9, MRTFB, MT-CO1, MT-CO3, MT-ND2, MTARC2, MTCL1, MTDH, MTERF1, MTMR3, MTOR, MTSS2, MTURN, MTUS1, MYL6, MYO16, MYO5A, MYO6, MYOM2, N4BP2L1, N4BP2L2, NAALAD2, NAP1L1, NAP1L2, NARS1, NBEA, NBEAL1, NBR1, NCALD, NCAM1, NCEH1, NCKAP1, NCOA1, NCOR1, NDFIP1, NDN, NDRG1, NDRG2, NDRG4, NDUFA5, NDUFAF5, NDUFB1, NDUFB2, NDUFB4, NDUFC2, NDUFS3, NEGR1, NEK1, NELL2, NEUROD1, NFIB, NFKB1, NHSL1, NIPAL3, NIPBL, NKAIN3, NLGN1, NLGN3, NMT1, NMU, NOL4, NPDC1, NR2F1, NR3C1, NR3C2, NRCAM, NREP, NRN1, NSF, NSFL1C, NT5C2, NTM, NUCKS1, NUDT3, NUDT9, NUP58, OAT, OGA, OGFRL1, OLFM1, OLIG2, OPA1, OPHN1, ORC4, OSBPL1A, OSBPL2, OTUD4, OXCT1, OXR1, PADI2, PAFAH1B1, PAIP1, PAK1, PAM, PAN2, PAPOLA, PARD3, PARG, PARK7, PATJ, PAXBP1, PBX3, PCBP4, PCDH7, PCDH9, PCDHGB5, PCID2, PCLO, PCMTD2, PCNP, PCNX4, PCP4, PDE10A, PDE3A, PDE4B, PDE4D, PDE7B, PDHA1, PDIA6, PDLIM5, PDZD8, PDZRN3, PDZRN4, PEAK1, PELI1, PELI2, PEX3, PGM1, PGM2L1, PGM3, PHACTR4, PHF14, PHF20, PHF21A, PHF3, PHKB, PHTF2, PHYHIP, PHYHIPL, PICALM, PIK3R3, PIKFYVE, PJA2, PKP4, PLCB1, PLD5, PLEKHB2, PLEKHO1, PLXDC2, PM20D2, PNISR, PNMA1, POFUT1, POLI, POU2F1, PPFIBP1, PPIB, PPM1B, PPM1E, PPM1K, PPP1CB, PPP1R12A, PPP1R9A, PPP2R2D, PPP2R5E, PPP3CA, PPP3CB, PPP3CC, PPP6R3, PREPL, PREX2, PRIM2, PRKACB, PRKAR1A, PRKCB, PRKDC, PRKN, PRNP, PRPF19, PRRC2C, PRRT2, PRRX1, PRTFDC1, PRUNE2, PSAP, PSD3, PSIP1, PSMA7, PSMC5, PSMD1, PSMD2, PSPC1, PTCD1, PTCD3, PTGES3, PTPDC1, PTPN4, PTPRA, PTPRD, PTPRK, PTPRO, PUM1, PURG, PVALB, RAB11FIP2, RAB14, RAB18, RAB1A, RAB3IP, RABL6, RAD21, RAD51B, RAD54L2, RALA, RALYL, RAN, RANBP2, RANBP9, RAP1A, RAP1GAP, RBFOX2, RBFOX3, RBM14, RBM25, RBM33, RBM5, RCAN2, RCN1, REEP3, RELCH, RFX3, RHOBTB3, RHOQ, RIMS1, RIMS2, RNF103, RNF111, RNF13, RNF144A, RNF146, RNF19A, RNF24, ROCK1, ROCK2, RORA, RPAP2, RPL10A, RPL15, RPL18, RPL19, RPL22, RPL23, RPL24, RPL27, RPL3, RPL30, RPL34, RPL36, RPL38, RPL4, RPL5, RPL7, RPL8, RPL9, RPLP2, RPN2, RPRD1A, RPS13, RPS14, RPS15, RPS16, RPS18, RPS21, RPS27, RPS27A, RPS28, RPS3, RPS4X, RPS5, RPS6, RPS6KA3, RPS6KB1, RPS7, RPS9, RSF1, RSRC2, RSRP1, RTN1, RUFY3, RUNX1T1, RUSC2, RWDD3, RYR3, S100B, SAMD4A, SAMTOR, SARAF, SART3, SBF2, SCAF4, SCAMP1, SCARB1, SCARB2, SCARF2, SCD5, SCFD1, SCG3, SCLT1, SCN1B, SCP2, SCRN1, SDHA, SEC62, SEL1L3, SEMA3D, SERAC1, SERINC1, SERINC3, SERPINI1, SESN1, SETD2, SETD7, SFSWAP, SGK1, SH3GL2, SH3GL3, SHISA9, SHOC2, SIK2, SIL1, SKIC3, SLC12A2, SLC12A6, SLC17A7, SLC22A17, SLC25A3, SLC25A32, SLC25A4, SLC2A13, SLC35A1, SLC35E2B, SLC35F3, SLC38A1, SLC39A10, SLC6A1, SLTM, SLU7, SMARCA2, SMARCC2, SMARCE1, SMC3, SMCHD1, SNAP25, SNAP91, SNCB, SNRK, SNRNP200, SNU13, SNX14, SNX22, SNX3, SOD1, SON, SORCS1, SORL1, SOX5, SOX8, SPARCL1, SPEN, SPHKAP, SPOCK1, SPOCK2, SPON1, SPOP, SPRED2, SPTAN1, SPTBN1, SRP9, SRPK1, SRPK2, SRRM2, SRSF3, SRSF5, SRSF6, SRSF7, SSR1, SSX2IP, ST3GAL5, ST3GAL6, ST8SIA1, STAG2, STAU1, STIM1, STIP1, STK39, STMN2, STMN3, STT3B, STXBP1, STXBP4, STXBP5, STXBP5L, SUGP2, SUGT1, SULF2, SULT4A1, SUPT16H, SURF4, SV2B, SYN2, SYNE1, SYNE2, SYNJ1, SYT1, SYT16, SYT4, TACC2, TAF13, TAF1D, TAGLN3, TANK, TARBP1, TARDBP, TASOR2, TASP1, TAX1BP1, TBC1D1, TBC1D24, TCAF1, TCAIM, TCEAL2, TCEAL4, TCEAL5, TCF12, TCF4, TENM1, TERF1, TERF2IP, TET1, TFDP2, TFPI, THRAP3, THRB, THSD7A, THY1, TIAM1, TLE2, TM7SF2, TM9SF3, TMA7, TMBIM6, TMEM106B, TMEM132D, TMEM135, TMEM178A, TMEM245, TMEM260, TMEM50B, TMOD2, TMSB10, TMSB4X, TNKS2, TNRC6A, TNS2, TOGARAM1, TOM1L2, TOMM7, TOP1, TOPORS, TP53BP1, TPI1, TPT1, TRA2A, TRIM25, TRIM72, TRIM9, TSC22D2, TSPYL1, TTC28, TTC3, TUBA1B, TUBB2B, TUT7, TWSG1, U2AF1, U2SURP, UBA1, UBA3, UBA52, UBB, UBE2B, UBE2D1, UBE2D3, UBE2E3, UBN2, UBQLN1, UGDH, UNC79, UQCRB, USP20, USP24, USP3, USP34, USP4, USP47, UST, UTP14C, UTRN, VAPA, VDAC2, VDAC3, VEGFA, VEZF1, VEZT, VPS13C, VPS36, VRK2, VSNL1, VSTM2B, VWC2, WAC, WASF3, WASHC4, WASHC5, WASL, WDFY3, WDR33, WDR7, WDR82, WIPI2, WNK1, WRNIP1, WSCD1, WTAP, XRCC4, XRCC5, XRN2, XYLT1, YBX1, YEATS2, YJEFN3, YTHDF3, YWHAB, YWHAG, YWHAQ, YWHAZ, ZBED1, ZBTB18, ZBTB20, ZBTB35, ZBTB7A, ZC3H13, ZC3H6, ZCCHC24, ZCCHC7, ZFAND5, ZFAND6, ZFP36L1, ZIC1, ZIC2, ZMYND8, ZNF112, ZNF16, ZNF181, ZNF226, ZNF257, ZNF33B, ZNF385B, ZNF385D, ZNF493, ZNF608, ZNF644, ZNF704, ZNF706, ZNF804A, ZSWIM8, ZZEF1

Column: mmc2.xlsx-diff_gene_PLI-Unnamed_0
Genes (736): ABAT, ABCC5, ABCD4, ABHD10, ABHD16A, ABHD3, ABTB1, ACADM, ACAP2, ACSBG1, ACTR3, ACVR2A, ADAM10, ADAM11, ADAMTS17, ADCY2, ADGRB2, ADNP, ADORA2B, ADRA1B, AEN, AFAP1, AFG3L2, AGTPBP1, AIFM3, ALCAM, ALDOA, ALDOC, AMD1, AMPD2, ANKH, ANKRD46, ANXA6, AOPEP, APH1B, API5, APLP2, ARFGAP3, ARHGAP32, ARHGAP35, ARHGEF3, ARHGEF33, ARID2, ARL6IP5, ARL8A, ARMC9, ARPIN, ARRB1, ASL, ATF6B, ATG16L2, ATP10D, ATP1A1, ATP1A3, ATP1B1, ATP2A2, ATP2B1, ATP5F1A, ATP5F1E, ATP6AP2, ATP6V0A1, ATP6V0E2, ATP6V1B2, ATXN1, B3GALNT2, B4GALT1, BABAM2, BAIAP2, BBS7, BCAS2, BLCAP, BLVRB, BMP2K, BMPR1B, BRD3, BRD4, BRD7, BRD9, BTF3L4, CA8, CAB39, CACYBP, CAMKMT, CANX, CAPRIN2, CASK, CBFA2T2, CBX1, CBX5, CBX7, CCDC146, CCDC34, CCDC7, CCDC92, CCT4, CD200, CD46, CDAN1, CDH2, CDK5RAP2, CDR2L, CELF4, CFAP299, CFAP43, CHAMP1, CHKA, CHMP5, CHST8, CIB2, CLCN3, CLCN4, CLTB, CNBD1, CNBP, CNIH1, CNNM4, CNOT7, CNRIP1, CNTN5, COG5, COG6, COMMD10, COPG2, COPS4, COPS6, COQ10B, CORO7, COX20, COX4I1, COX6C, COX7C, COX8A, CPE, CPLX1, CRBN, CREB5, CSDE1, CTDSPL2, CTNND2, CTR9, CUL2, CUL5, CWC15, CWF19L1, CXXC5, CYB561, CYB5R3, CYC1, CYCS, CYP7B1, DCAF8, DDHD2, DDI2, DDX52, DEK, DENND6A, DENND6B, DGCR2, DGKB, DGKG, DHX9, DIRAS2, DKK3, DLG2, DMAC2L, DNAAF9, DNAJC3, DNAJC5, DNASE1, DOCK7, DPH5, DPP10, DPP6, DPY19L3, DPY30, DSCAML1, DYNC1H1, DYNC2H1, E4F1, EEF1A2, EEF1AKMT1, EEF2, EFCAB6, EFCC1, EFNB1, EHD3, EIF2AK1, EIF4A2, ELP1, EMC10, EMC7, EML4, ENAH, ENO2, ENTPD3, ENTPD4, EOMES, EPB41L3, EPHA6, ERCC6, ERGIC1, ERI3, ERICH2, ERLEC1, ERO1A, ERRFI1, ETFRF1, EVI5L, EXOSC8, FAAH2, FAM120A, FAM120C, FAM162A, FAM171B, FAM184B, FAM222B, FAM234A, FBF1, FBXL3, FEZ1, FLII, FMN1, FMR1, FNDC3A, FOXP1, FRMPD3, FSD1, GABARAPL1, GABPA, GABRD, GABRG2, GALK2, GALNT13, GALNT14, GALNT7, GAPDH, GATAD1, GLE1, GLYR1, GNAI3, GNAS, GOLGB1, GOT1, GPBP1, GPD2, GPM6A, GPR162, GPR22, GPRIN3, GRIA1, GTF2H1, GUCY1A2, GYS1, HADHA, HAPLN4, HCN4, HDGF, HDHD3, HERC4, HERPUD2, HIBCH, HIF1AN, HIKESHI, HLA-E, HMCN1, HMGN4, HNRNPA2B1, HNRNPD, HNRNPH1, HNRNPH3, HNRNPUL2, HPS1, HPS3, HRH3, HSD17B12, HSP90AA1, HSP90AB1, HSPA8, HSPH1, HTATSF1, HUNK, HYOU1, IARS1, IDE, IDH1, IDH2, IDS, IFT88, IFTAP, IGF2R, ILF2, ING4, INO80B, INPP4A, INPP5A, INSIG2, INSYN2A, INTS11, INTS13, IP6K1, IPO5, IPO8, ISCA1, ITGAE, ITM2B, IVD, JAK1, JKAMP, JPH4, KANSL2, KAT14, KAT2A, KCNA2, KCNB2, KCNIP1, KCNMA1, KIAA0930, KIAA1191, KIF1C, KIF3C, KIF5B, KLHDC8A, KLHL5, LAMA3, LAMTOR1, LANCL1, LAPTM4B, LCOR, LEPROTL1, LGI2, LGMN, LHFPL3, LIAS, LIG4, LIMK2, LIN7B, LINS1, LMAN2L, LRATD1, LRP1B, LRRC27, LRRC9, LRRCC1, LRRN1, LTA4H, MACROH2A1, MAN1A1, MAN2B1, MANEA, MAP1A, MAP1LC3A, MAPK8IP1, MAPRE2, MARK3, MATR3, MCUR1, MED10, MED29, MED8, MEIOB, MFN2, MFSD6, MICAL3, MIDEAS, MIER1, MIGA1, MIOS, MKRN1, MKRN2, MLLT3, MMAB, MMS19, MOAP1, MOK, MPC1, MPHOSPH10, MRPL15, MRPL42, MRPL45, MRPS18B, MRPS25, MRPS30, MT-ND2, MT-ND4, MTCL1, MTERF2, MTFMT, MTOR, MYH14, MYO3B, NALF1, NAP1L2, NAPA, NAPG, NARS2, NCEH1, NCKAP5, NDUFB10, NDUFB4, NDUFC2, NDUFS1, NDUFS6, NDUFV1, NEDD9, NEFM, NEMF, NET1, NETO2, NEU3, NFAT5, NFIX, NIM1K, NIPAL3, NMU, NOPCHAP1, NPHP1, NPTN, NQO2, NR1D2, NR2F6, NRF1, NRSN1, NRSN2, NRXN3, NSF, NSG2, NSUN7, NTNG1, NUBPL, NUDC, NUDCD3, NUP133, OAZ2, ODAD3, OGFOD2, OLFM1, OPHN1, OPTN, OTUD3, P2RX7, PAFAH1B1, PALB2, PALS1, PALS2, PAM, PAPPA2, PAX2, PC, PCLO, PCP4, PCSK7, PCTP, PCYT1A, PDHA1, PDHX, PDIA6, PDK3, PDZD8, PEX1, PEX13, PFDN4, PGAP1, PGAP4, PHACTR2, PHYHIPL, PIGH, PINK1, PIP4K2A, PIP5K1B, PIP5K1C, PISD, PKD2, PKHD1, PLCB4, PLD5, PNMA2, PPP2R1A, PPP2R5A, PPP2R5D, PPP3R1, PRDM10, PRDM8, PRELID3A, PRKAB2, PRKACB, PRKCH, PRKCI, PRKN, PRMT2, PRR16, PRXL2A, PSMB6, PSMC3, PSMD9, PSME4, PTPDC1, PTPN4, PTPRE, PVALB, PYGB, QRICH1, QRSL1, RAB24, RAB28, RAB31, RAB9B, RABAC1, RADIL, RALGAPB, RANBP2, RASSF1, RBKS, RBL2, RBM27, RBM28, RBM34, RBM5, RBM6, RBM8A, RC3H2, RCHY1, RDH11, RDH5, RERG, RHOT2, RNF13, RNF152, RNF168, RNF213, RNPS1, RO60, RP9, RPL15, RPL24, RPL27, RPL36, RPS20, RPS21, RPS6, RPS6KA5, RPS6KB1, RSPO3, RTN4, RTN4R, RUNX2, RUSC2, RUSF1, SAMM50, SAR1A, SARAF, SCAPER, SCG2, SCN2B, SCN3B, SELENOK, SEMA6A, SENP7, SEPTIN11, SERBP1, SERINC1, SERPINE2, SFMBT2, SFXN1, SFXN5, SGIP1, SHD, SIK3, SIPA1L3, SIRAL1, SIRT2, SLC12A2, SLC17A5, SLC17A6, SLC1A3, SLC22A23, SLC24A2, SLC25A21, SLC25A36, SLC25A4, SLC25A43, SLC32A1, SLC35B1, SLC35E2B, SLC38A1, SLC38A2, SLC39A7, SLC4A1AP, SLC6A11, SLC71A2, SLC7A1, SLX4IP, SMAD9, SMAP2, SMARCB1, SMIM14, SNRNP70, SNU13, SOCS5, SOD2, SORCS1, SPATA13, SPG7, SPOCK2, SRRM3, SRSF6, SSBP3, ST3GAL2, STMN1, STMN2, STMN3, STMN4, STX17, STXBP1, SUB1, SV2A, SWAP70, SYAP1, SYNJ1, TAF13, TAF4B, TALDO1, TATDN1, TBC1D16, TCAIM, TCEAL8, TCP1, TECPR1, TEX2, TFRC, TGOLN2, THUMPD2, THY1, TIA1, TIGD7, TLK1, TLL1, TM6SF1, TMBIM6, TMEM120B, TMEM130, TMEM164, TMEM165, TMEM237, TMEM25, TMEM260, TMEM47, TMEM50B, TMEM67, TNPO2, TOP1, TOP1MT, TOPORS, TOR1B, TPI1, TPM3, TPP1, TRA2A, TRIM52, TRMT11, TRMT9B, TRMU, TSHZ1, TSLIG1, TSPAN3, TTBK2, TTLL11, TUBA8, TUBB2B, TUBB3, TUFM, TXNDC16, UBA1, UBA3, UBA6, UBB, UBE2V2, UBL3, UBQLN2, UBR7, UBXN2A, UFL1, ULK4, UNKL, URM1, USP1, USP40, USP54, UTRN, VAPA, VDAC2, VPS11, VPS39, VSTM2B, VSTM2L, VWA3B, WASF3, WASHC4, WBP2, WDR74, WNK2, WNK3, WSCD1, WSCD2, WWC1, XRCC6, YJEFN3, YPEL3, ZC3H13, ZC3H7B, ZCCHC2, ZCCHC8, ZFP14, ZMYM6, ZNF106, ZNF16, ZNF160, ZNF181, ZNF227, ZNF24, ZNF33B, ZNF346, ZNF354B, ZNF445, ZNF514, ZNF551, ZNF568, ZNF605, ZNF611, ZNF614, ZNF629, ZNF700, ZNF79, ZNF81, ZNF83, ZRANB3, ZSCAN29

Column: mmc2.xlsx-diff_gene_purkinje-Unnamed_0
Genes (802): ABHD17B, ABHD18, ABR, ACAP3, ACBD3, ACE, ACTB, ACTR1A, ACTR1B, ACTR3, ACTR3B, ADAM10, ADAMTS19, ADCY2, ADGRF3, ADGRL3, AEBP2, AFF2, AFG3L2, AGPAT5, AIG1, AJAP1, AKAP12, AKT3, ANAPC1, ANKH, ANKRD54, ANKS1A, ANO1, ANXA6, ANXA7, AP2B1, AP2M1, APBB2, APC, APLP1, APMAP, ARAP2, ARB2A, ARFGEF2, ARHGAP32, ARHGAP5, ARHGEF3, ARHGEF33, ARHGEF7, ARID1B, ARID4A, ARL5A, ARL8B, ARMCX1, ASXL2, ATP1B1, ATP2A1, ATP2C1, ATP5ME, ATP6V0D1, ATP6V1B2, ATP9B, ATXN2, B2M, B3GALNT2, B3GNT2, BABAM2, BAZ2B, BCAS2, BCL11A, BCLAF1, BEND6, BLOC1S6, BLTP1, BMP7, BRINP1, BSDC1, BTF3L4, C2CD3, C9orf72, CA10, CAB39, CABP7, CACNB4, CACNG2, CADM1, CADPS2, CALM3, CAMK2A, CAP2, CAPN15, CAPZB, CASP3, CASQ2, CBL, CCDC125, CCDC138, CCDC148, CCDC69, CCND3, CCNH, CCNK, CCP110, CCT8, CD164, CDH2, CDH8, CDIPT, CDK8, CDKAL1, CELF2, CELF4, CEP104, CEP15, CEP170, CEP19, CEP350, CETN3, CFAP299, CGGBP1, CHD3, CIPC, CKAP4, CLASP2, CLIP3, CLK2, CLNS1A, CLOCK, CLSTN2, CLU, CMAS, CNBP, CNIH4, CNOT6L, CNOT7, CNTNAP4, COBL, COL4A1, COL4A2, COPZ1, COTL1, COX5A, COXFA4, CPEB3, CPT1A, CREB1, CRTAM, CRTC1, CRYBG3, CSMD3, CSNK1G1, CSNK1G2, CSPP1, CST3, CTBP1, CTDNEP1, CTSB, CUL3, CUTA, CUX1, CYB5R4, CYC1, CYCS, CYFIP2, CYP27A1, CYSTM1, DARS1, DCK, DCUN1D5, DDX3X, DDX5, DEAF1, DEK, DENND10, DENND4A, DGKG, DHX40, DISP1, DKC1, DLGAP4, DMWD, DNAJA1, DNAJA3, DNAJB6, DNAJC5, DNAJC6, DNAJC9, DOCK3, DOP1B, DPH2, DPP6, DRC8, DYNC1LI2, DYNLT2B, ECE2, ECPAS, EEF1AKMT1, EEF2, EGLN3, EHBP1, EHD3, EIF1AX, EIF1B, EIF3E, EIF3J, EIF5, ELL2, ELMOD1, ELOA, ELP1, ELP3, ENOX1, EPHB2, EPM2AIP1, ERLIN2, ETF1, EXOSC7, FABP3, FAM107B, FAM120A, FAM169A, FAM178B, FAM185A, FAM32A, FAM53C, FAM78B, FARP1, FARSA, FBXL17, FBXL3, FBXL5, FBXO21, FBXO38, FBXO9, FCHSD2, FEZ2, FGF12, FGL2, FHIP1A, FILIP1L, FLOT1, FMNL2, FMR1, FOXP2, FOXRED1, FRMD4A, FRRS1L, FUBP1, FYRD1, GABARAPL1, GABARAPL2, GAP43, GARS1, GAS7, GCN1, GDE1, GFOD1, GGA2, GGA3, GGCT, GGNBP2, GKAP1, GLE1, GLO1, GMPR, GNA14, GNAI1, GNAI3, GNAQ, GNB1, GNPDA2, GOLGA4, GOLGA7, GOT1, GPATCH2L, GPATCH8, GPBP1L1, GPR180, GPR63, GPRC5B, GPT2, GRB10, GREB1L, GRID2IP, GRIK1, H2AZ1, HACD2, HACD3, HACE1, HAPLN4, HDAC11, HECTD1, HECW2, HERC2, HERC4, HIF1A, HIPK1, HMOX2, HNRNPA1, HNRNPA2B1, HNRNPA3, HNRNPR, HNRNPU, HNRNPUL1, HOMER2, HOOK3, HPCAL4, HS2ST1, HS6ST2, HSP90AB1, HSPA12A, HSPA14, HSPA8, HTD2, HTR5A, HTRA1, ICMT, IGBP1, IGF1, ILF2, ILRUN, INO80D, INPP5A, INTS4, INTS8, ITGB1BP1, ITPR1, JKAMP, JMJD6, JUND, KAZN, KCNC3, KCTD12, KCTD8, KDM1A, KHDRBS1, KIAA0408, KIAA0930, KIAA1958, KIF21A, KIF3C, KIF9, KLF13, KLHL1, KMT5A, KMT5B, KPNA6, LAMA3, LAMA4, LAP3, LAPTM4A, LASP1, LGMN, LIMK2, LIN7A, LIN7C, LMAN2, LRCH3, LRPPRC, LRRC28, LRRC3B, LSAMP, LTBP2, LUC7L, LYPLA1, MAF1, MAGEH1, MAML2, MAN2A1, MAP2, MAP2K1, MAP3K7, MAP4, MAP9, MAPK10, MAPK14, MAPK8IP1, MAPK9, MAPKAP1, MAPT, MARCKSL1, MBD5, MBNL1, MBP, MCOLN1, ME3, MED26, MED6, METAP2, MFSD11, MGST3, MIEF1, MIER1, MINDY2, MIS18A, MLLT10, MLLT11, MLLT3, MMD, MOAP1, MON1B, MOSMO, MPHOSPH6, MPHOSPH8, MPRIP, MRPL17, MRPL34, MT-CO1, MT-ND3, MTCH1, MTCL3, MTERF1, MTOR, MTRF1, MYO5A, MYO9A, MYRIP, N4BP2L2, NAA35, NAA50, NALF1, NAPB, NAPG, NCK1, NCOA7, NDFIP2, NDRG2, NDRG3, NDUFA6, NDUFAF4, NDUFAF5, NDUFB4, NDUFC2, NEBL, NECTIN1, NECTIN3, NELL2, NFATC2IP, NGDN, NHLRC2, NMU, NOL4, NPAS3, NPEPPS, NQO2, NR1D2, NR3C1, NREP, NRIP1, NRSN2, NT5DC1, NTN4, NTNG1, NTRK3, NUDT3, NUP160, NUP98, OGA, OGDH, OLA1, OLFM1, OPRL1, ORAI3, ORMDL1, OSBPL1A, OXR1, PAG1, PALM2AKAP2, PANK3, PAPOLA, PAPOLG, PARK7, PCDH7, PCMT1, PCMTD1, PDE10A, PDE8B, PDP1, PDRG1, PEG3, PER1, PFDN2, PFKM, PFKP, PGAP1, PGBD1, PHF11, PHYHIP, PIGP, PIGS, PIGT, PIKFYVE, PIP5K1A, PJA2, PLA2G15, PLEKHA5, PLEKHD1, PLPPR2, PMM2, PODXL2, POFUT1, POLR2B, POLR3B, POLR3G, POT1, PPIG, PPM1E, PPM1J, PPP1CB, PPP2R2C, PPP3CA, PRDX3, PRDX5, PRELID1, PREP, PRIMPOL, PRKACB, PRKAR1A, PRKAR1B, PRKCG, PRMT2, PRMT3, PRMT8, PRMT9, PRPF19, PSD3, PSIP1, PSMB4, PTHLH, PTN, PTPN1, PTPN4, PTPRA, PTPRS, PXK, PXMP2, PXYLP1, PYGB, RAB11FIP2, RAB21, RAB2A, RAB3A, RAB6A, RAB9B, RAC1, RAD23A, RAE1, RAF1, RAP1A, RAPGEF4, RBBP5, RBBP6, RBFOX3, RBM25, RBM28, RBP7, RBPJ, RBPMS, RCBTB1, RCOR3, REEP1, REEP5, RELT, RERE, REV1, RGS6, RGS7, RGS8, RHEB, RHOA, RHOT1, RIOK3, RNF10, RNF103, RNF130, RNF170, RNF19B, RNF207, RNF213, RNF6, RNFT2, RPL15, RPL18, RPL23, RPL24, RPL3, RPL30, RPN2, RPP30, RPRD1A, RPS20, RPS27, RPS28, RPS6KA3, RPS6KC1, RPS8, RPS9, RTF1, RUFY3, S100B, SAMD4B, SAMM50, SAP18, SARAF, SAT2, SATB1, SBF1, SBF2, SCAF11, SCAP, SCLT1, SCLY, SCN4B, SCPEP1, SCRN1, SDHA, SEC13, SEC61B, SEPTIN11, SEPTIN2, SEPTIN5, SEPTIN6, SERAC1, SERBP1, SERPINB9, SESN1, SGMS1, SH3BP5, SH3PXD2A, SHOC2, SIDT1, SIRT2, SKIC2, SKIC3, SLC12A2, SLC25A21, SLC25A3, SLC25A43, SLC27A4, SLC35A2, SLC35A3, SLC47A1, SLC48A1, SLC9A1, SLC9A9, SLIRP, SLTM, SMARCA4, SMARCA5, SMARCD3, SMARCE1, SMPX, SNAP25, SNAP91, SNCA, SNCG, SND1, SNN, SOD2, SORT1, SOS1, SPAST, SPATS2, SPATS2L, SPIRE1, SRD5A3, SRGAP1, SRRM1, SRSF6, SSBP2, SSBP4, SSR3, ST6GAL2, ST8SIA1, STAG2, STAMBPL1, STARD4, STIM1, STK17B, STMN3, STOX2, STPG4, STT3B, STX7, STXBP3, STXBP5L, SUCLG2, SUGP2, SYN2, SYNJ1, SYT1, SYT4, SYT9, TADA3, TAF7, TAGLN3, TBC1D1, TBC1D4, TBC1D7, TBPL1, TCEAL4, TCF4, TENM2, TENM4, TERF2IP, TFG, THRA, THSD7B, TIPRL, TK2, TLNRD1, TM7SF3, TMEM106B, TMEM131, TMEM17, TMEM242, TMEM255A, TMEM68, TNK2, TNRC6A, TNRC6C, TOX4, TPP1, TPR, TPT1, TRABD2B, TRAF5, TRAPPC13, TRIB1, TRIM37, TRMT112, TRUB2, TSC22D1, TSPYL1, TTC21B, TUBA4A, TUBB3, TUBB4A, TUFM, UBA1, UBE2D2, UBE2F, UBE2G1, UBE2N, UBE3A, UBQLN2, UCHL1, UFSP2, UNC119, URI1, USP12, USP28, UVRAG, VAC14, VAPA, VAT1L, VDAC1, VEZF1, VKORC1L1, VMP1, VPS35L, VPS53, VPS8, VSNL1, WASF1, WASF3, WASL, WDPCP, WDR12, WDR13, WLS, WWOX, XXYLT1, YAF2, YWHAB, YWHAE, YWHAG, ZBTB1, ZBTB18, ZBTB20, ZBTB35, ZBTB4, ZBTB44, ZC3H7B, ZCCHC8, ZDHHC3, ZDHHC9, ZEB1, ZFAND3, ZFP62, ZMAT3, ZMPSTE24, ZMYND11, ZNF207, ZNF219, ZNF33B, ZNF407, ZNF451, ZNF506, ZNF512, ZNF555, ZNF589, ZNF595, ZNF638, ZNF701, ZYG11B
